Gene lists read by software from the paper's tables and supplementary files (Rummagene). Names were converted to human gene symbols, whatever the organism studied; row order is not kept.

Genes (2289): DAB2, AVPR2, BRAF, YWHAH, CSNK2A2, JCHAIN, OTUD7B, SH2D4B, NPHS1, LCK, KHDRBS1, TACR3, LPXN, ISLR, ACTL8, RAD51, IFT43, XRCC1, HHAT, SNRNP40, ADRA2C, KCNJ11, SMAD2, KPNA5, TBL1XR1, SMAD7, ZG16B, PLAA, NEK10, ELP2, JAG1, PPP2R5C, USP6NL, OGT, MAGI3, PXK, HASPIN, ANGPT2, CRKL, AP5M1, MERTK, TLK2, NOD1, JUN, DRP2, TGM2, NUP214, TCF20, MTNR1A, PKN2, SLC25A41, IL20RA, CORO7, AURKA, LEP, ABI1, FBXW10, PRLR, AKTIP, MFAP2, STK38L, APH1B, SQSTM1, CDK15, PLCB2, SRPK3, GLI1, PNCK, RASSF4, CASP8, RANBP3, GOLGA2, CFAP52, UPP1, MAZ, ACTBL2, PAGR1, ATF1, ARMC3, RAPGEF4, MAML2, CTNND1, EPN1, HNF4A, DNAI3, IL31RA, EEF1A1, PLA2G5, RASSF5, HIPK3, TNS3, PTPN6, CILK1, MAK, GNB5, PEBP1, CDK5, IL3, CSNK1D, MS4A2, ABCC8, NSMAF, PCSK7, RPS6KA2, PDE4D, EGF, PRKAG2, CAMKV, DMXL2, BBS7, MAP3K14, TRIB3, WDR45, LRRC36, AKT3, WDR41, TSSK3, SH2D1A, SCRIB, CLK1, NR1I3, CNTFR, EXTL1, PLAAT3, NR1H4, WDR47, STKLD1, CTNNB1, TNFRSF10D, FGF1, WWC1, CDK17, WNT4, LATS1, MLST8, NR1H3, MYO9B, WNK4, PKP3, CCNB2, BTRC, PPP1R9B, NR1I2, DDR1, C10orf88, NEK2, HERC1, ARC, C3orf18, PLA2G12A, ADRA1A, CD247, DAG1, NR4A3, WNT8A, CCNT1, WDHD1, PHKG1, SIK2, CNTF, BLNK, POGZ, PAG1, PPP2R5A, PRKCA, SHOC2, HSPB8, EPHA2, ANKAR, STAT2, RAD9A, PRKACG, PLA2G2F, FGFR1, CRK, SMC1A, TBL1X, PDK1, AP1M1, JAK3, TOP2A, TAFA3, MST1, HDAC3, PARK7, VRK3, LRRFIP2, PRR4, EPHB3, RAB4A, RHOQ, UTRN, PRKX, MFAP5, RIPK2, EPHA1, RHOD, PWP1, STK25, TSSK6, KCNQ1, EHMT2, ECT2, C6orf58, STK24, TLE1, THRA, MAGEA9, SNX9, HIRA, EIF2B5, PSKH2, CD28, CSNK1E, SIX1, NOTCH1, IL1B, LCN2, GNAI1, PRPF4, WDR75, PASK, CREB1, DNER, DVL2, DDX41, CARD11, RBM47, KIF21B, NANS, PRICKLE3, DUSP21, SPOP, SHH, MEF2A, CNKSR1, PKP1, PIAS3, DHH, KIF22, SIT1, ITGA5, FLT4, GPR62, ACTB, EPHB1, PLK4, AURKC, GDF5, IL21R, MRFAP1L1, RBPJ, NFKBIB, SOCS1, TLR4, STRN4, TAF5L, PIP, SMURF1, LGALS3BP, ACTL9, FAXC, PARP4, IL22RA1, IL4, ARVCF, CAMK1D, CD53, MCC, MAP3K11, PLA2G10, CCNC, HIPK1, UBE2W, ACTR10, NRK, SPOPL, CLK3, DUSP22, DNAI4, CFAP251, ACTA1, AMBRA1, IL19, ARRB2, WDR36, AFDN, ITGB5, GALM, SNCA, NCK1, RHO, EIF4E, CHRM3, PKD1, LRWD1, CDK10, MKNK1, TPD52L2, SKAP2, NPHP1, ABHD16B, PPP1R2, APBB1IP, KCNH2, UBE2L6, ACVR2A, RARG, DYRK3, TPP1, ADGRG6, HUNK, WDFY2, NCAPH2, STXBP4, MARS1, PSKH1, CNTNAP1, HUS1, WDR20, MPZL1, SETD2, AKT1, DCTN2, BCAS3, EPS8, FBXW10B, DKK1, CDC42SE2, RAC1, CHMP3, SHANK2, UBE2QL1, FNBP4, TBK1, CDH8, RYK, MYLK4, STAT1, RPS6KA6, PPP2R2B, NEDD4L, HBEGF, ANXA1, KPNA2, SLC34A1, PARD6A, UBE2T, CCNE2, RASA1, FRAT1, AP2M1, MED16, DCLK2, PRKAA2, ASB16, SNX17, IL10, MAP2K5, PLCG1, AP3M1, MAPK14, RAPGEF6, AGO4, MACF1, PLRG1, PIK3CA, CLU, COPS3, GRB10, WDR13, PIK3R4, CAMK1, TGFA, NOS2, WRAP73, WRAP53, RPTOR, STK36, CIDEB, DCLK3, FYN, RHOC, SMURF2, UBE2E2, ACKR3, TCF3, ELP1, WDR59, PRDM10, TPP2, COPB2, NTRK2, SOS1, GNG4, MYLK2, ADRA2A, PRKCZ, WDR81, SFRP2, MAP7D2, IRAK4, NUP153, GRIN1, SCAP, UBE2D4, MASTL, USH1G, CNTN6, ACTR6, TICAM2, TTYH1, CD7, KSR1, AP4M1, STK33, COP1, APBB1, CHAF1B, DMWD, DVL3, PKMYT1, NEDD1, TESK1, DUSP10, VRK2, NUP37, EEF1AKMT3, IGF1R, PTPRJ, CCR5, CARTPT, NRIP1, BRSK1, FIBP, CIAO2A, GNG7, IFT20, RALB, ALB, FGF3, ZNF410, PI4K2B, MAPKAPK3, RGL2, WDR27, C3, DOK2, KSR2, CIT, PCSK2, WDR11, PTPRC, DCAF4L1, FKBP1A, ACKR5, PRKCI, TLE4, MAPK12, UBE2H, CDK2, IFNG, ILK, SH2D3A, NEK4, CD3E, WDR91, PGR, IFNL3, MAPK9, PIDD1, CNTN1, MAP3K15, CNTD1, PPM1A, LYST, YAP1, PATJ, CABLES2, ITGB4, HIF1A, TRIM52, FZD3, BCL10, UBE2Q1, WDR70, SEC13, RASSF1, MAPK7, PITRM1, ZCCHC10, PPP1R13B, RASSF6, MBIP, SH2B1, GEMIN5, CCNH, IL12A, DVL1, TANC2, SEC23A, UBASH3B, GNG12, IFT80, TANK, CORO1A, ACTR3B, PPP4R3A, ARMC6, GRK3, UBE2D2, EML2, STAMBPL1, PPARD, PRKAR1A, NOD2, PSEN1, EML6, BHLHE41, ESR1, THNSL2, FOXL1, STRADA, STRN3, MELK, STK35, NOTCH2NLA, TRIP6, ADAM10, NRG1, TBL2, GAK, ATR, ASB3, HYAL2, STK4, CD3D, KDM3A, HCK, PSMC3, GNB4, ITGB6, ARMC1, GRIK1, OSMR, FLNB, GFRA1, TP73, EPO, COPA, STRAP, TUBB6, FOS, WDR88, ARAP1, PEAK1, SMAD3, LEPR, SENP3, SMAD1, WDR18, KPNB1, ACVR1C, AKT2, CSF2RB, SH2B3, CHMP4A, RBBP4, PIK3C2B, ALK, INPP5D, HOXA1, RASSF2, RPS6KL1, GC, CDC20, POC1B, MIB1, EXOC2, MYD88, DCAF10, OTOP3, NUMB, STK32B, FAM193B, ITGAL, ESRRB, RARA, EVL, UTP4, SMAD6, CA6, CBL, ROR1, NEK9, ARF6, NR2F6, NGFR, STK26, IFNGR2, ARAF, GDF11, ULK4, RND1, GRIN2A, CAV1, PRAG1, PKDCC, TRAF7, GIT1, OXTR, BMP4, DUSP3, DYNC1I1, RAC3, HTR2C, SPAG9, UBE2Z, CAMK2D, KIF5A, WASL, BTC, SNAP29, EPHB2, ESRRG, DCAF13, MAPK15, CDK19, IL15, SDF2, MAPK6, PLA2G4E, SAP18, ARRB1, CCNF, CD79B, FZD8, LIG4, DHDH, PES1, ACTRT3, WDR87, CAMKK1, NEK11, CFL1, ARMC8, CREBBP, AKAP13, KREMEN1, CDKL3, ARHGAP9, GRWD1, LACRT, GNAQ, UBR5, GKAP1, FGF18, MEP1A, CCNYL1, EML1, GRIA4, PLXNB3, BMPR2, CUL1, DYRK1B, FADD, BIRC7, PTN, NKIRAS1, PTPRT, PTK2, EML4, AAAS, LRRK2, GRAPL, TSC2, FGG, CLK2, RAF1, TYROBP, NOS3, MAP2K2, STRN, STK31, PLCG2, CDK8, DAPK2, USP8, RAP1B, CIC, PEA15, PDGFRA, PLA2G4A, CSNK1G1, CTBP1, CCNJ, SORBS3, EFNA2, MAP3K20, FAM222B, TTK, CLIC1, ITGB8, GIPC1, RIPK4, DAPK3, RPL29, CIAO1, TAL1, PPP1R9A, OPRK1, EPHA6, ABL2, CD19, AZI2, HSPA8, CD244, WSB2, AXL, TLK1, FOXO1, DISP1, DGKQ, RET, FGF9, BUB3, APH1A, STK10, PRKCQ, PLPP3, SH3GL2, FGFR3, ULK3, IKBKB, BAIAP2, PTPRF, HOXC8, CAMK1G, RNASEL, CCNY, SERPINA3, VAV3, DNAI2, CDK7, WSB1, SIK1, PREB, FZR1, MST1R, BBLN, ARHGEF15, JAK1, PRPF19, CDK5R1, TBC1D31, RRP9, YWHAB, PIK3C2A, GAP43, WWP1, ORM1, PPWD1, SPEG, UBE2V1, UBE2Q2, SYK, BCL9, ACTRT2, LEF1, FZD7, UBE2G1, SCYL2, SNAPC4, PCM1, CHRDL1, TMEM74, SPAG16, PRKCE, SOCS4, KAT2A, SH2D4A, TP53BP2, UBE2I, KPNA6, ACTR8, ATE1, GRB2, FCGR1A, NEK7, NR2C2, BRWD1, TGM1, MEP1B, DRD2, FHL3, DTX4, GNAZ, PPP3CA, RAB5C, PWP2, PAM, RASIP1, RIN3, CCNI2, ANXA5, ACTR3, DCAF11, KAT5, WNT10B, SNW1, DOK3, BOC, LAT2, GLI3, UBE2V2, NUP43, GNB3, CDK12, MAP3K6, STAMBP, FKBP5, RGL1, PRKD2, BMP2K, WNT5A, MAPK10, BTK, IGF2R, CCNL1, TFG, BMX, LMTK2, STAP2, IQCF1, IL1A, CORO1C, IL7R, TRIB2, BIRC6, RAPGEF3, IL2RG, WDR6, WDR44, NUAK2, YTHDC1, CDC7, PCSK9, IL10RB, KDM1A, MTOR, RASSF8, GNAO1, NCOA1, COMMD5, TBL1Y, PDPK1, IL22RA2, BCAR3, RIN1, FAM124A, ZSWIM3, IRAK2, P2RY2, NR1H2, S100Z, ELK4, FBXW8, PARP3, CDC16, RCVRN, THOC3, DAAM1, LTC4S, SCYL1, DOK1, APAF1, ATG16L1, PRKN, STK40, STUB1, TOLLIP, MYLK3, CAV3, DUSP1, WEE2, C1orf54, RPS6KA3, NR3C2, LYZ, GNG2, ARL4C, CDK11B, RASSF7, PRPF40A, FRK, PRPF40B, GRK7, AHI1, PTPN22, BRCA1, FOXF1, TYK2, UQCRC1, DENND3, PTPRD, RALGDS, ERBB4, HRAS, CCNG1, ITGA2B, CCNE1, FGB, ROCK1, ITCH, TRAF2, HSH2D, PDCD2L, WDR55, NLE1, CFAP57, THBS3, MPL, STAT4, EFNA5, SKIC8, SHF, DACT2, WDR5, UPP2, CD2, DDR2, WNT3A, ABCA1, NUMBL, GRAP2, GABRR1, RALBP1, FAM131B, PPP1R1B, DAPK1, TENM1, DBH, HTT, POTEF, GATA3, DAB1, KCNE3, NEUROG3, ANAPC10, PIK3R2, ERRFI1, STK17A, IFNLR1, ACP1, EIF3I, TGFBR2, NF2, SYNJ1, SMAD4, FGF7, IFT140, PRKCH, ADA, BMP8B, PRKAA1, PRKCD, TF, RIMS4, KALRN, CDK4, IL6ST, KRT8, FPR1, CFAP44, EPHA8, WDSUB1, PML, GREM2, GDF1, HTR2A, IGFLR1, RB1, DTL, YWHAE, ARR3, FES, PTPRZ1, MADCAM1, WDR26, APBB2, NDC80, WDTC1, GCNT4, ERBIN, SEH1L, ZNF106, RGS12, IL4R, TGFB1, BAG3, ELK1, SOCS5, FBXW9, TARS3, ESR2, SRPK2, MAP4K2, WNT1, RGS10, SPATA25, RFWD3, GNB1L, MAPK4, ACVR1, WDR5B, PPP4C, WDR49, GCNT2, PPP2R5D, NUBP2, NLK, PLA2G12B, ABI2, STRADB, RADX, WDR83, APOA2, NR5A1, ITGA9, TNFRSF14, NRAS, MINK1, SHD, MAPKAPK5, PTEN, PLA2G4B, ITGA7, SH2B2, STK17B, TRIM33, GABRB3, WIPI1, FGR, CDC42, SLC12A2, DLL3, SRPK1, UBASH3A, CRYL1, PINK1, BLK, TRIB1, HGF, PDGFD, CCL25, UFSP1, DBNL, SORBS1, NISCH, MYLK, PIN1, PCNA, ASIC1, STK3, MAGEA6, RANBP9, PTH1R, SOCS3, EED, TENT5D, LAT, CAMK2A, IL3RA, SCYL3, STT3A, MAPKAPK2, OLFM2, PPP3R1, NOTCH4, RAP1A, PTGES3, DBN1, GJA1, CUL3, FGF10, TNS1, MIB2, LYPD4, CSNK2A1, STAT3, DLL1, WDR72, PTPN2, MVP, RRAD, GRK6, ZNF710, GAB2, MYC, MUSK, DUSP2, CD81, TGFB3, WEE1, CHN1, UBE2J1, PLCB1, TFPT, WIZ, DMPK, PTCH1, BRSK2, NIM1K, ARCN1, WNT7A, MAP2K6, MICAL1, ITGB1BP2, CP, IFNAR1, TSHR, PDE3B, GABRR2, CAPRIN2, CSK, IRAK3, AR, TBL3, GRIN2D, PDC, APOA4, NTF3, PAXIP1, CTNND2, GORASP2, LIFR, PAK1IP1, PLEKHA5, STK38, MAP2K3, FGFR2, ACTL6A, GDF6, DCAF5, AP3M2, CDK3, CCDC6, PLA2G6, PPARG, PM20D2, CBLC, SEC31A, EFNA1, FPR2, UBXN6, MNAT1, DPH7, RPS6KA4, PRKAG1, CDC37, MAPK8IP2, EFNB2, SEC31B, EIF5A2, CSNK1A1, C4A, MDM2, TNIK, BDNF, INPPL1, TTR, WDR74, WIPI2, GP1BB, IL22, FOXO3, SHC1, YES1, EIF2AK2, BCR, ANGPTL1, TNS4, ADAMTSL4, GRIK2, FBXW11, BUB1, RASSF3, SCGB2A1, YWHAG, TLR3, ZBTB2, PPP2R2A, TULP4, DAXX, IL20RB, IFNAR2, PTK2B, GRM1, FLNA, CORO2B, DYRK2, PLA2G4C, SNX21, CDC42BPB, SCGB1D1, CHRNA7, SH2D6, PROCA1, PDGFA, SOX13, RSKR, HSPB6, SPANXN4, PPP3CB, GRIN2C, CDKL5, KYNU, CAV2, ACTL6B, ARMC7, BRWD3, VAV1, RIPK3, LRP5, RACK1, RAE1, CORO6, BIRC5, SKAP1, ARAP2, ITGA11, NRBP1, WDR46, MAST3, ZSWIM1, STT3B, SHC4, FBXW4, MDK, TLE2, EDA2R, PRKAR2A, CELSR3, FSHR, ITGA6, PIK3CB, MAML3, LIN37, PPP2R5E, CHN2, HPX, CCT8L2, IL2RB, EXOC8, HIPK2, PELI1, CDH5, MAPK8IP1, TIE1, SLA, GOLPH3, SMO, CHUK, RFC1, NPR1, DCAF4, ATXN2L, STAT6, WDR43, LTK, CDK11A, GP1BA, IL12RB1, ROS1, IL23R, AHSG, GRIA3, MAP3K10, CDKL1, GNA12, SIK3, ACTR3C, HOMER1, WDR82, WDR31, NOTCH3, PDGFC, TAB2, SUMO1, ACTR1B, TIFA, MAP2K4, PLD1, ZAP70, GAB1, GLIS2, DLL4, ITGB7, SH2D2A, CDC42BPG, HIPK4, KPNA4, PCSK5, WDR35, MAP4K3, EVA1B, CCNG2, TNFRSF10B, PRKAB1, KPNA1, PARD6B, UBE2S, RAP1GDS1, PEX7, FOXP3, WDR1, AAK1, ABL1, MARK2, NTRK3, PITX2, NR1D1, DUSP4, TNS2, TXK, STAP1, NWD1, SH2D7, ADAMTSL1, CDO1, NEK8, PRKD3, TMEM145, ARL4D, RAC2, FGA, NGEF, TIRAP, STXBP5, GNPTAB, CCND2, AGAP2, SHB, PPP1CC, FAF1, CAMK2G, DNAI1, MAP4K4, FGF17, NRGN, PIP5K1A, C6orf141, TNIP2, CSNK2B, NAA10, TUBB, GHR, PAFAH1B1, ARHGAP32, EPOR, HOMER2, SHC2, YWHAQ, ARHGAP5, PCBP4, DDB2, PLK3, RIN2, TUFM, ULK1, PDE6G, TNFRSF10A, IL13RA2, FRZB, NRG4, TRPV4, WDR89, BMPR1A, MAP3K1, PCIF1, PBK, STAT5B, SSTR2, PLK1, MAPKBP1, MEF2D, TGFB2, DNM3, NBPF19, PRKCG, UTP15, BIRC2, MARCHF1, DCAF8, IL1R1, UBQLN2, ERBB3, LURAP1, FRS2, IRAK1, C5AR1, PPP2R2D, BMP2, AXIN2, EIPR1, MAP3K9, FZD5, AKAP12, NBEAL1, CDKN1C, PAAF1, TMOD4, POC1A, PPP1CA, IRS4, JAG2, RAN, VSIG4, MTAP, SOCS6, THRB, INHBC, MTSS1, EGR3, RARB, DUSP19, GPR156, TTBK1, PEBP4, PDK2, RXRG, MPDZ, CTDSP2, LFNG, HSPA1A, ARHGAP27, WDR97, IDE, CCNJL, GSK3A, AXIN1, TXN, MAP3K7, CCNT2, CDC6, SBK3, EIF4EBP1, LRCH1, GRK1, APC2, SHE, SPRY2, MARK1, PRPF6, ACTG2, EP300, DDX6, GRM3, BACE2, CIRSR, CBY1, UBE2D3, GH1, CRYBA4, ERBB2, MRAS, SLK, SLA2, WDR25, GCNT1, EPHA4, DMXL1, GRIA1, FBXW7, CDC73, FZD4, CAPN2, MOK, VRK1, ITGB2, MAPK8, DAW1, SH3RF1, ITGA2, STAT5A, SCTR, CDK1, CDK13, SNX6, PRMT1, TNFRSF13B, AIFM1, TOB1, WAC, ARPC1B, RGS19, LY6E, TCF4, ABTB2, CRLF2, UBE2C, XYLT1, LCP2, LYN, BOP1, SPAG6, MFNG, SKI, RALA, KIT, GRIK3, KIFAP3, CCDC136, AKT1S1, HAVCR2, GADD45B, CLTC, MOXD1, SH3KBP1, CHEK1, RAPGEF5, TXLNA, SMU1, ATM, AP1M2, KRT18, AKAP9, FAAP100, LAX1, PCSK4, GNAI3, TP53, EMILIN1, IL15RA, CNKSR2, OARD1, SNX27, TLX3, CCN3, CBLB, PRKG1, NR3C1, IL7, EFNB1, S100A2, EPS15, MEGF8, EML3, CDC42EP3, FYB1, SF3B3, LRIG1, MAPK11, ACTC1, PPM1B, VCP, RAB5A, TMEM219, STMN2, EEF1AKMT2, CXCR4, PLCE1, FOXO4, DISP2, CSF3R, WDR3, NEDD9, HGS, NKD1, TRAF5, NR2E3, ATF2, DRC11, PPARA, RPS6KA1, TRIM37, BMPR1B, RHEB, IL27RA, ACTG1, NEK3, UBE2M, APOA1, FZD1, JAK2, TRAF1, ADRB2, BAG2, RBBP5, UBE2E1, GAS6, WDR53, ARPC1A, FEN1, CAPZA2, KCNK15, PRKG2, NFKBIA, GRIN2B, PLD2, PPP2CA, ZNF512B, CSPG4, SLC9A1, SIRT1, IGF1, ACVRL1, POTEE, XPO1, HNF1A, NAT9, CCND1, CHRM2, TAF5, ITGA1, SORBS2, KIDINS220, WWC2, UBE2N, TNFRSF8, STAM, YWHAZ, CD2AP, ARHGAP20, PKN1, CLK4, GMFB, WDFY3, RAB14, DAPP1, DNAJC6, SIX4, ELK3, SEZ6L2, BMP7, WBP4, ANGPT1, RAPGEF2, WNT16, SFN, MAP3K19, ANKS1B, CST4, PMPCB, LRRK1, NRDC, CCNB3, EFNA4, EIF2AK4, SH3GLB1, IL26, LTF, ADAM17, ANKRD6, BIRC3, TRAIP, NEK1, PHIP, SNIP1, CDKL2, CSF2RA, PSEN2, GPBP1L1, GRIN3B, STMN1, SDCBP, ACVR1B, IL5, GJD3, IRS2, DTX1, CASP1, GRB7, ACTL7A, SGK3, MKNK2, ITPR1, WDR77, MAVS, FLT1, PPP1R15A, AGTR1, KNG1, MET, MARK3, IL21, CXCL16, MAST2, PLTP, PIAS2, MAP4K5, MED12, CDK9, PAK6, CD4, STK16, PSENEN, DLG4, DISP3, RPL35A, RBX1, UBE2F, SAV1, S1PR1, IKBKE, PPP5C, TRAF3IP2, MAGI1, SGK1, WNK1, IHH, EIF1AD, MBTPS1, MAST1, NBEAL2, PKP4, PRKCB, SUFU, IL11, APPL1, RXRB, STON1, SIRPA, KATNB1, CCNQ, FTL, LRP6, IL9R, MAP3K5, UBE2O, ITGAM, PLA2G1B, GNB2, KPNA3, NR5A2, NCKIPSD, RARRES1, SBK2, TLR2, CRLF1, TBXA2R, CAMK2B, RIPK1, BCAR1, EHD1, ERN1, CAPZB, RNF111, TAOK1, FURIN, CCNK, SAG, LLGL2, MAP3K2, IL1RAP, KDR, IRF9, MAP4K1, LIF, TIAM1, ADRA2B, LATS2, IL13RA1, TLE3, FRS3, PTPN1, PRKAB2, EEF1E1, WDR90, CCNA2, RAB23, SMUG1, PRLHR, TSC1, ACTR5, MED1, TNFRSF19, DQX1, SHC3, TTBK2, NCK2, ARID1B, PTPRE, PRRT2, FCGR2B, GAS7, MAP3K3, MAP2K1, ZNF639, USP7, GAS1, MAPK1, TGFB1I1, ROR2, DMBT1, STK39, REV1, ROCK2, BAMBI, KRTAP10-8, WDR4, EFNB3, GLMN, CAMKK2, GNB1, MEF2C, SERPINB2, PPP2R1A, ADGRB1, COPS2, AP2B1, STK32C, INS, ITGA4, CFAP184, ZNRD2, ERN2, FADS6, CEP97, HHIP, PARD3, AURKB, CITED1, LAMTOR3, EDA, LSP1, CTF1, ITGAV, CCNL2, WNK3, CSF2, SUPT6H, DNM2, CSNK1A1L, WDR37, CEP72, SNRK, GPC3, RFX1, IL2, WWP2, VAPB, TRIO, FBXW2, TRAT1, ADRA1B, DYNC2I1, EPHA5, CCNI, HNRNPCL2, GSK3B, CDK16, CTDSP1, CDC42BPA, IL16, UBE2U, NAIP, BRCA2, UBE2J2, GRK4, FGF6, VEGFB, UBE2R2, HP, EPHB4, PIAS1, ETS1, PAK5, PPP1R17, UHMK1, TICAM1, SOCS2, NEK6, ITFG2, ETS2, RAB11A, PQBP1, LIMK1, RHOA, HSPA2, GRN, WNT2, CCN5, GDNF, ARHGAP39, SH2D1B, CCNB1, CABLES1, PRP4K, CCKBR, GTF2A1L, SRC, DYNC1I2, NRG3, EFNA3, QPRT, MAP3K12, IGFBP1, UBE2A, DFFA, PTPRB, DCAF12, KIF21A, STK11, PAK2, APBB3, WDR7, TAMALIN, UBE2D1, TTN, CDC34, PROSER3, LMTK1, GRB14, TEC, OSM, PPP2R5B, AREG, ARHGEF7, DYRK4, MAX, MTNR1B, CEBPB, TAOK2, CCNP, INSR, NGF, TEK, EML5, GRIP1, IGLL5, LRP2, NRG2, IL6R, CCR10, DOK7, UBE2E3, PIGR, PLA2G2C, JUP, DUSP6, GRK2, CASK, POU3F1, TRAF6, DCLK1, WDR33, IL11RA, IL36G, SDF4, CDK20, RPS6KC1, CYSRT1, MALT1, WIF1, AP2A2, EID1, IFT122, FLT3, IRS1, HECW1, WDR86, TPBG, VPS26B, AKAP5, APLP2, SOWAHB, DRD3, GRAP, NR0B2, GTF3C2, MAPK13, UBQLN1, MED14, TNK2, FOXC2, BARD1, MAPK3, TRAF3, RGS7, UBE2G2, ACAP1, TAOK3, SFRP1, RXRA, NCOR2, DCAF6, WASF2, VAV2, CLNK, PTPRK, DDIT3, CTDNEP1, ARHGAP12, EIF2AK1, WDFY4, CSTF1, ZCCHC9, ANAPC2, CRADD, ACTR1A, LITAF, CLEC16A, ITK, PHKG2, INHBE, GNA13, LTBR, DNTT, PIM2, PLA2G4D, CENPH, PNP, GRK5, EHMT1, CCNO, SPRY4, RSU1, MAP2K7, GADD45G, RAB5B, CDK14, DBP, WDR76, GRM5, BPIFA1, NR4A1, FRMD6, PLA2G4F, PLA2G2D, DMD, IL10RA, XIAP, MRPL42, NEURL1, SH3BP2, AP2A1, POFUT1, NR4A2, NCOA2, ATG16L2, TRIP10, ADRB1, UBE2B, HECW2, WNK2, WDR54, WDR48, WDR64, OPRD1, NOTCH2, MATK, GCNT7, CXCR2, PSTPIP1, NR0B1, CDC40, KLHL14, PTPRG, LRBA, CDK18, LCN1, APC, INHBA, IFNGR1, FBXW5, PICALM, CDS1, RABEP2, RRAS2, RBM33, TGIF1, APBA3, ZRANB1, WDFY1, CDKL4, RUNX2, IL6, PRKCSH, PRKD1, PIM1, VDR, AMH, HES6, SPARC, PTK6, TYRO3, CSNK1G2, DOK5, PROSER2, PRL, HDAC6, DYRK1A, DOK6, ACTR2, PAK3, PLA2G2E, WDR17, TGFBR1, MCPH1, NAA11, DOK4, PTPN11, RAP2A, NR2F1, PAK1, CTSA, IL23A, NEK5, OASL, EHD4, PDGFRB, CHEK2, SKIL, PDIK1L, CELSR2, NR2F2, MTMR4, ITSN1, PILRA, BMP15, NCSTN, MAP3K8, FGF2, RRAS, OBSCN, EDNRB, RAP1GAP, IGF2, ACTA2, EFS, IL24, CD79A, CCDC22, INVS, PIK3CG, CORO2A, SH2D3C, PLEKHH1, KRAS, MAP3K13, ITGAX, RPS6KB2, PCSK6, PPFIA1, SMAD5, MARK4, MYO3A, TNFRSF11A, DUSP5, PRKACA, P2RX7, SAMD10, SGK2, CLINT1, MYO3B, CAMK4, PTCH2, DNAAF10, STON2, BAG6, PTPRA, WWOX, NEDD4, MAST4, FER, ANGPT4, MAGI2, TIMCC, EPHA3, MTPN, THRAP3, WDR12, EGFR, MAPK8IP3, TRAF4, TGFBRAP1, PIK3R3, CFLAR, UQCRC2, PCSK1, UCHL5, CCKAR, ITGB1, BUB1B, ATP2A2, RPS6KA5, STK32A, ESRRA, FOXH1, SOCS7, PAK4, LHCGR, TNFAIP3, WDR24, PLK2, THPO, TRAPPC1, TBCK, CDC42EP1, AMHR2, WDR45B, GRIA2, CSF1R, ANXA13, DUSP16, FMN2, RFC4, PXN, TBX2, TCERG1, OCRL, RPS6, ACVR2B, WDR62, IL5RA, IL13, DUSP9, ITGB3, RGS14, RHOB, CSNK1G3, PLA2G3, TOPBP1, MAP3K4, SPHK1, PIK3CD, FOXA2, CSF3, NAA38, STXBP5L, BMP6, DCAF7, PARP1, NR2C1, ERCC8, RAB7A, EMB, WWTR1, OXSR1, RAPH1, PIK3R1, RBBP7, ZFYVE9, UBE2K, PIAS4, DYNC2I2, ITGA8, CDC20B, TEP1, SPTBN1, MAGED1, UBE2L3, TMEM100, PLA2G2A, SERPINA1, NCOA3, CISH, RHOU, ULK2, CSF1, SH3BP5, NTRK1, SBK1, HAX1, EPHA7, GNAI2, IL27, AGBL4, PRKACB, PMPCA, EIF2AK3, NBEA, TAB1, NHERF1, COPS9, RPS6KB1, RYBP, PICK1, CCND3, BPIFB1, MDC1, DSTYK, DFFB, NUAK1, GPR45, CDK6, TRADD, AGRN
Column: 12964_2022_823_MOESM12_ESM.xlsx-Sheet1-Table_S8_Coverage_comparison_between_the_Ras_signaling_network_reconstructed_in_this_work_and_3_experimental_network_sources; 12964_2022_823_MOESM4_ESM.xlsx-Sheet1-Table_S2_Hub_protein_analysis_Centrality_of_the_2290_Ras-downstream_proteins
Caption: Additional file 11: Table S8. Coverage comparison between the Ras signaling network reconstructed in this work and 3 experimental network sources

Genes (1732): PTS, SLC39A14, KPNA3, GNAL, NSF, PIN4, MRPL14, HSPA9, HNRNPA0, IARS2, NOP14, SPAG9, AK1, ATIC, CCAR1, UGDH, EEF1A1, EIF2B2, COPS3, EIF4H, ARL3, PEX5, HPDL, SUMO3, TRIM21, ACADM, RPS3, EIF2S2, YWHAZ, LGALS3, EIF3E, CCAR2, MAGOHB, NPEPPS, GATAD2B, HYOU1, ARFIP1, IPO8, COX5B, KRT8, THOC3, NASP, DTYMK, UPF1, ARF6, EMD, SRPRA, HMGA2, GMPS, ACBD3, RPS28, SSB, DNPEP, SARS1, ACSF2, HSP90AB1, SEC63, DCXR, PRPS1, FLNC, OTUB1, COPS7B, BCAP31, PSMB2, STAT3, RPS27L, HNRNPA1L2, RPS15A, ACTR1A, PAIP1, ANXA1, RAF1, SNRPD2, RPS24, ASL, MOB2, CCDC6, PTPN1, PPP5C, DIMT1, SLC25A5, CCT6B, RIC8B, TFRC, DERA, CCT4, MCTS1, RBM10, STT3A, SRSF6, COPB1, MSH6, ORMDL2, DNAJB11, TPM3, ABCF1, SAE1, GLUD1, HNRNPA3, HSD17B12, KIF5B, EIF4A2, POLD1, DUT, TMEM97, PPP1CA, ACADVL, ACSL6, RPL28, PDIA3, VIL1, CDK6, CCT5, STMN1, PCYOX1, RBM8A, PQBP1, RSU1, ACAP2, PGM1, CTSB, SEC24A, HEATR3, SHTN1, PYCR1, ESYT1, IDH2, NUP155, PDCD5, HEXB, NSUN2, GLRX3, KARS1, MTHFD1L, SNRPG, EIF5A2, MRRF, CYP2S1, GLO1, MRPL55, PAFAH1B1, TUBA1B, TCEA1, FAU, CSNK1D, DPP7, H2AZ2, TTN, STT3B, AAR2, YARS2, PAAF1, DPRX, COPS4, ZNF706, BUD23, ANXA2, EIF4E, SNRPA1, TUBB4B, ARL1, LRRC47, LYRM7, PTGES3, DDB1, EIF2B1, NDRG1, MYL3, PPM1G, RPL9, DHX9, TGM2, RIN2, ERP44, OGT, MAPK1, TFAM, CNOT9, ARAF, ZNF705A, SLAIN2, NRBP1, ORC2, ANXA3, ACTR2, PAPSS1, PAK1, DHCR24, TCERG1, RPS23, U2AF2, HSPA8, RAP1B, WARS1, PHGDH, MTMR14, SSR4, PLP2, PRPF19, LCP1, PARK7, WBP11, PPAT, ARF1, SEH1L, HMGN1, RPS27A, RPS21, POLDIP2, NUDC, PLOD3, ACTA1, RPL5, NFAT5, EIF5, MYL12B, GSTO1, ATP5PO, DCD, CORO1B, RBBP7, AP1M1, WASL, KDM1A, UBA52, TAF4, RPIA, PSMC5, AKR1B1, CAPN1, EMG1, EIF2A, AP3S1, TXNDC9, CHD7, PDS5A, GANAB, ALDOC, BIN1, GNAI1, GNAI3, COPG1, LSM12, GNB1, RPS10, MOGS, H3C1, FBXO21, ARGLU1, KRT78, USP5, NIF3L1, MTUS2, PPIL4, EIF3K, UGGT1, KRT15, GNAT3, MAP7, SLC4A1AP, PA2G4, COPS6, ATP5PB, UQCRC2, GOT2, UBE2N, RCC2, ACTG1, PPIG, APEH, COPS8, ALYREF, RNF114, PFKFB2, HNRNPH2, OTUD4, EIF3F, SRRT, H2BC13, QRICH1, LYRM4, KLC4, CHMP1A, CHERP, TUBG1, HADHA, LIMA1, C1QBP, AKR1C2, IMPDH2, H1-2, RER1, ACAA1, IMPDH1, GMDS, COPS5, HSPD1, CIAO1, CAPZA2, IVNS1ABP, BRD10, TMED9, CKB, DBN1, MVK, CBX1, MAP2K2, ETFB, CAPZA1, RBMX, SFPQ, RIDA, GRPEL1, ABCE1, PICALM, DYNLL1, LUC7L2, RPA1, PGD, BTF3, ATP6V1D, RPL21, U2AF1, ALDH18A1, MCM5, RPS5, ATP6V1B2, MIF, EIF3C, UGP2, RPL35, HDLBP, SLC25A6, GART, CMAS, RPL34, ODR4, RIC8A, HSPA5, SUMO4, RBBP4, RPN2, EIF1AY, LMO7, MACROH2A1, YTHDF2, NDUFS3, DPP3, FOXP1, RPSA, RUVBL1, ELAVL1, PSME1, OXCT1, PPP1CB, GSPT2, AARS1, PSMA4, PFKFB3, MVD, H2BC26, ADH5, AKR7A2, GNAO1, FEN1, CCT6A, PDIA6, H2BC12, CDC123, PTBP1, MAP2K1, PCBP1, EIF3H, GCDH, CHMP2B, CCNB1, SNRPN, ATXN2L, EXOSC8, MMS19, NDUFAF7, TXNL1, VRK1, SPTBN1, HPRT1, RUVBL2, KRT74, PRPS2, RNF20, RHOC, S100A7, ERH, CASP14, SUPT16H, PDXK, EIF3L, DARS1, PCYT1A, SEC61B, MOB1A, PLIN2, ANK3, YBX3, PFKM, BLVRB, RAB18, FNTB, TM9SF4, PPP2R5E, HSPA1A, GLS, CNN3, TIMP3, PRDX4, RANBP3, PFKP, PYGB, PPP4R3B, CTNNBL1, ARPC5L, HSDL2, RTKN, TRMT112, BLMH, H2AC18, KRT9, TUBA4A, HSPA4, QDPR, H2AC6, H2BC14, P4HB, NCEH1, LSS, RAB21, MTA3, GAPDH, CHTOP, RAB6A, SNX6, CSE1L, NUCLEOLIN, SNRPA, LSM8, PDLIM5, PRDX6, COPZ1, TMX2, DDX5, NUP205, ATP1A1, HOOK1, EIF2B5, GSTP1, FBL, LONP1, EDC4, G3BP2, SUMO2, IDH3A, AGMAT, MTHFD2, NONO, TRIM27, GLUD2, TFIP11, KIF11, VAT1, UBA2, ASNS, PABPC3, DDX17, LSM14A, ACTC1, G3BP1, KHSRP, KIAA1614, BCL2L1, AHNAK, CAPRIN1, SLC46A1, STIP1, DR1, CIRBP, MACROD1, HARS1, NARS1, GNPNAT1, CCDC47, TUBA1A, VAPB, EIF2B3, ATP6V1G1, AGR2, PIGS, NOB1, SUCLG2, SUPT5H, PIP4K2C, CKAP5, ASPH, RAB11B, SLC1A5, GAN, HGS, HSPH1, MFAP1, PFKL, XRCC5, UAP1L1, ARRB1, ABCF2, HK2, TUBB2B, PRPF8, TMSB4X, EEF2, PHB2, HNRNPH3, PDLIM1, RBM46, TMEM214, SEPTIN2, MRE11, H2AX, DNM1L, GPN1, IPO7, TSG101, UCHL3, SET, RIN1, PSME2, ATXN10, IDH3B, SERBP1, CSNK2A1, BAZ1A, RPL32, AKAP8L, HRNR, SNRNP40, AIMP2, APOA1, LYZ, KRT2, SHMT1, RPL22L1, MCCC2, FKBP3, NUP93, PRSS2, ENDOD1, TXNDC5, G6PD, UBE2D3, CSNK1A1L, LAMP2, MYL1, SLC2A1, PAFAH1B2, JAK1, RBM12, RPS2, GSTA3, PUS7, HM13, TMEM109, OGFR, RPL17, RAB7A, ACTG2, UBE2V1, HNRNPF, WDR77, CS, DDX41, TARDBP, EZR, COTL1, RPS3A, UQCRC1, ZNF593, PSMC4, GALC, PSMD5, HMGB2, PSAT1, SGTA, ILF2, CTNNB1, ACSL5, HNRNPA2B1, DENR, RPL6, PRDX5, SAR1A, TK1, ARPC3, DDX47, PRSS3, HLA-A, SRP19, BCLAF1, ARPC1B, CSTF1, RAB1A, TTLL12, MCM2, NDRG3, CISD2, ALDH1A1, KPRP, H2BC5, IST1, ANXA7, PNPT1, MRPL48, RBM42, TARS1, UMPS, ARHGAP18, H2AC20, MCM3, MYL12A, CYB5B, SRSF8, TUBB3, ERO1A, MGST1, PFDN2, BAX, ACY1, EPPK1, RPS8, PNPO, HBD, EIF1AX, TPI1, RPRD1B, MSMO1, H2BC3, TRAP1, SEC61A1, CDC42, FH, YWHAG, RPL31, SND1, PACSIN2, YWHAQ, HSPA6, DSG1, AGPS, RBM3, SEC22B, SH3GL1, HNRNPK, SRP54, TRIP10, KRT16, TKT, CLPP, ACSL4, GOT1, UBE2I, C11orf98, DLD, EIF4E2, H2BC18, COPE, VDAC2, LYPLA1, ARF4, EDF1, GTF2I, LDHA, H1-3, RHOA, ACOT7, REEP5, KPNA2, PKP2, RPL24, SNRPE, EIF3I, SERPINB11, PCID2, H2BC17, NCKAP1, AP1S3, KRT23, KRT14, ARHGAP42, NOP56, ARHGDIB, AKT2, ENO1, DHRS7B, ATP1B1, PLEK2, APEX1, PSMA2, UBE2M, DAD1, PSMG2, SDF2L1, KCTD17, SLC7A5, LASP1, NTPCR, MARS1, RAB14, ZGPAT, PSMC3, GTF2F2, SRM, ALDH7A1, HMBS, VPS26A, HBA1, SEC23B, TSLIG3A, PYM1, ALDOA, PGAM2, PPIB, RPL13A, LSM14B, HNRNPL, SNRNP200, ACP1, NUTF2, NIPSNAP1, HS2ST1, CAP1, SUCLG1, PAK2, COPS2, CPVL, VPS16, HMGN2, EIF6, USP7, GSTA5, RBM14, VPS29, RPL37A, CES1, MYL9, PRMT5, MOB1B, RPS26, EIF5A, STK38L, CAP2, DNAJA3, EXOSC6, H3-5, FBXO2, UBAP2L, PRPF31, GGH, TPM2, KRT5, SURF4, STRAP, H2AC1, TSLIG3B, RBIS, GNPDA1, FABP5, POLDIP3, TSNAX, H2AZ1, CMBL, LPCAT3, RICTOR, MYH14, ARPC2, RPL13, CKAP4, AIFM1, OXSR1, LTA4H, LARS1, LAP3, TOMM34, CNTN2, DBNL, H2AC25, RHPN2, DTD1, SACK1B, SEC23A, GCN1, CALU, RPS19BP1, RPL10A, MYOF, WDR1, H1-0, RTN4, TPM4, TMX1, CTNND1, ACTR3, RPS18, MDK, MSN, SNX1, SLC3A2, GNAT1, NACA, FRG1, MRPS7, PSMB4, STMN2, NMT1, CFAP20, CD2AP, VPS4A, KRTCAP2, SEC23IP, YWHAH, KRT6A, UBE2O, NFS1, CNP, RIOK1, ACO2, XPO1, ATP5F1A, CNN2, MTHFD1, SSR3, SKA1, RAN, CROCC, GPRC5A, REEP6, H2BC1, KPNA6, GET4, SNRPF, RPL7, ILK, SEC16A, ADD3, CTTN, PPM1B, EMC1, AP1S1, NUDT5, PSMD6, FLNB, KIF2C, PPP2R2A, SF1, HNRNPM, RPS29, H1-10, RANGAP1, POGLUT3, FDPS, RCOR1, ARL6IP1, HMMR, DNAJC7, PLIN3, SHMT2, TMOD3, TUBB8, GEMIN5, RBM25, PSMD14, COMMD9, OLA1, CHCHD2, ESYT2, DCAF7, SLC16A1, EIF4A3, ATP1B3, TUBG2, ESD, SCCPDH, H3-4, PGAM1, GFPT1, IGF2BP1, TRIM4, TUBB2A, NAP1L4, ECH1, RPS17, ALDH9A1, SEPTIN10, PARP1, EIF2B4, PHB1, MAL2, DYNLL2, TECR, DSTN, PSMC2, TMA7, COPS7A, NIT2, MAT2B, ATP2B4, EPB41L2, RALY, VCL, KPNA4, PSMB1, COQ8A, STX7, SEPTIN9, WASF2, PSME3, DNAAF1, HLA-C, EPB41L1, CLUH, PRPF6, PSMD1, DNAJB1, BZW2, NELFB, LMNB2, RTCB, DEK, RPL27, TRAPPC3, RPLP0, TALDO1, HMGCS2, MYH9, POR, VDAC1, RFC4, HNRNPD, RARS1, PPA1, MYL6, KPNA5, SERPINB12, SF3A3, SFN, KPNB1, TM9SF3, SORD, SGPL1, PNP, EML4, GSTA1, EIF2S3, ANP32B, ADSS2, STAT1, HAT1, KRT1, PPP6C, ARHGEF1, PDIA4, ST13, RAB2A, TRA2B, NPM1, SF3B1, MBOAT7, HNRNPC, ANXA5, H2BC15, STK31, NLRP7, BUB3, ATP5MG, SERPINB6, RALYL, RPL12, QPCTL, HEXIM1, RPL26, BAG2, PPP2CA, RAB1B, COMT, THRAP3, GOLGB1, PSMG1, TBC1D4, XPO5, PTPN11, MAGOH, NHERF1, NELFE, IFI16, PON2, PSMD13, SMARCE1, HSPBP1, ERP29, SRSF1, AP3D1, NSFL1C, QPRT, H2AC7, PUF60, EWSR1, TXN, HNRNPAB, RBX1, H2BC12L, RPS4X, PDCD6IP, KATNAL2, AP1B1, PPM1A, ATL3, RALB, YWHAE, EEF1D, RPS25, UBA1, TIGAR, RPL38, GPI, DDX3Y, ILF3, M6PR, KPNA1, TMSB10, EEF1G, SNRPD1, ORMDL1, IPO4, HDHD5, GSTA2, MSH2, CAPZB, MAPK8IP3, PPP2CB, RPS16, BSG, RPL22, MVB12A, POLR2E, PARD6B, ATP2B2, KRT10, NAT10, PSMD7, RBM39, SRSF11, LRPAP1, UBE2L3, SNRPB, HRAS, API5, ACAA2, RAC1, SUGT1, SYNCRIP, MRPL46, CDC37, H3-3A, ABI1, EIF4B, PSMB6, EFTUD2, VARS1, PSMD4, NAMPT, CYRIB, ACTA2, CYRIA, ALDH2, AP1G1, RPL27A, VPS35, RAP1GDS1, PIP5K1A, GPKOW, PAICS, RBM27, ME2, RAB11A, AP1M2, TFG, YTHDF3, RPS11, RPL4, CORO1C, ECHS1, CSNK2A3, CCT2, TMED10, DDX1, HSD17B10, EIF4G2, XPOT, CYFIP1, PRDX3, DDX50, PSMA5, CLTC, DDX19B, PKM, PKP3, BDKRB2, TUBA1C, HDGF, TUBB6, WAPL, TMPO, MCM6, HELLS, GLDC, DNAJA1, YTHDF1, SYNGR2, TSN, GATAD2A, NADK2, DDX21, IDI1, RPN1, PRRC1, ACTR1B, GSPT1, SERPINH1, YBX1, PPME1, RPA2, TAB1, C19orf53, RRM2, MAGED2, PIP5K1C, RCN2, SEPTIN7, EPCAM, BCCIP, GSTK1, HADHB, SSBP1, ACTB, GPX4, KRAS, UBE2NL, PCNP, NUDT21, SCD, SSRP1, NAA15, ZNF207, TIMM44, SYNE1, CARM1, UBE4A, PRTFDC1, RAB3GAP1, ME1, DDX6, SERF2, IDH1, GLB1, SEC24C, RBM4, SLX9, DHX15, CANX, SEC24D, GSS, P4HA1, SEPHS1, DNAJC9, EHD4, GDI2, EIF3CL, EIF5AL1, AFDN, ATP6V1E1, ALDH5A1, DDOST, SRSF2, ATP2B3, TUFM, NAA10, KRT73, CCNK, CTSZ, TXLNG, DNMT1, NUFIP2, SRP14, NOP58, SF3A1, KRT19, TAGLN, HNRNPU, RPL39, CSDE1, HSP90AA1, NT5C2, UTS2, CHORDC1, DRG1, PSMA3, SCFD1, FLG2, EEF1B2, EIF3G, USP14, H2AC11, RPL36AL, RPL11, NDUFS2, CUL4B, RAB10, CTPS1, AIMP1, CSRP1, CFL1, IPO11, DHX35, RTN3, EIF2S1, PPIL1, PRKCSH, DECR1, PSMA7, AKR1A1, EIF3D, SDF2, POF1B, PIGT, YWHAB, LMAN2, HADH, CCT7, SPR, PSPH, GALM, NELFA, SRP9, IPO5, RPL7A, ANXA4, PRDX1, RPS13, HSD17B4, CCT8, H2BC9, CDK1, YARS1, GNAI2, FIGNL1, ATP2A2, SRP72, PLEKHA7, KHDRBS1, SUCLA2, CPSF6, TMEM33, MCM4, PPIA, ARCN1, PPP2R1B, DDX19A, CRYZ, RPS19, MT-ATP6, GLE1, PGAM5, UBE2S, PSMB3, ATP6V1A, BANF1, RPS27, HSPA1B, PSPC1, SEC11A, CFAP157, SF3A2, SART1, SHPK, FDFT1, FKBP4, RDX, HSPB1, ADSL, CDV3, LRRFIP2, PSMD12, HBB, STK38, KRT18, LRPPRC, MDH2, BPNT1, UAP1, TIMM13, KRT6C, UNC45A, KCTD5, IPO9, FASTKD4, PSMD11, CAD, SNU13, DFFA, ABRAXAS2, MAGED1, RPL23, CTSD, PSMD2, POLR1C, DPP4, PAWR, WDR82, SAAL1, DPYSL2, HNRNPR, TXLNA, MORF4L2, EEF1E1, APRT, PSMC6, NME1, EIF3B, CAND1, RPS14, GTF2F1, PARVA, TRIP13, BAG6, CYB5R3, NUP98, CLIC4, ANXA11, ETF1, CUL4A, ACSL3, AASDHPPT, PTPA, ADRM1, ATP5F1D, NDUFA9, TMED7, SKIC8, GPT2, CCT3, WDR83, DNAJC10, SKP1, FOXP4, BRCC3, PSMD8, SRSF7, NPLOC4, PRCP, H2AC4, HNRNPH1, H2BC11, ACOT9, RPL23A, SF3B3, ACTN1, PSMB7, CSNK1E, PMPCA, CBR1, EIF4A1, TCP1, VPS4B, CYP51A1, FASN, DIAPH1, DHCR7, VEZT, FN1, AHSA1, PDAP1, DPYSL3, SAMHD1, PYCR2, S100A8, RTRAF, MTA1, NCBP2, SYPL1, VAPA, LRRC59, CACYBP, PTPN14, TPT1, SEC31A, USO1, FUBP1, CALR, PCNA, PSMA6, GSN, CBS, KCTD2, CAT, PLBD2, BZW1, ZC3H15, TNPO1, GARS1, DDX39B, ETFA, SF3B6, DCPS, NOLC1, EHD1, TOP1, PPP1R12A, APMAP, VASP, MATR3, FNTA, HSP90B1, RECQL, PTMA, ITGA2, OAT, TRIM28, PTMS, S100A9, LMNA, MYO1G, ACADSB, RPL3, GLOD4, RPL18, SMS, CYCS, PEPD, SAP30BP, FUNDC1, SLIRP, DSP, SLC25A4, ISOC1, NOC4L, NCLN, KRT80, AHR, TLN1, GOLT1B, TXNDC12, MYDGF, RPS9, ERAP1, H4C1, RALA, RRM1, AKR1C1, XPNPEP1, SEPTIN11, ECHDC1, NPM3, SACK1H, DDX42, GALK1, CLNS1A, MRPL33, RRBP1, GNAT2, GOLPH3, PRPF40A, PYGL, SERPINA1, SEC61A2, CAPNS1, MAPK15, GLUL, ENAH, RPL10, COPA, UCK2, SRPRB, TAGLN2, SNX3, IDE, SDHA, ECI1, PCBP2, PRDX2, COLGALT1, LSM4, RAB5C, RPLP2, PREP, ARPC4, PSMB5, PLEC, DNAJB6, SIK3, PSMD3, RPL29, H2AC14, FLNA, CAST, AP2A1, COPB2, PEBP1, VAMP3, JUP, MAP4, SPIN1, ACAT2, RPS6, SMU1, SLC2A3, AP3M1, GNAS, NME2, SLC25A11, HMGB1, ACAT1, PRMT1, ITGB1, DDX46, STARD10, RCC1, DNAJA2, DDX39A, TBCA, SEC13, KRT79, ENO2, H3C15, CRBN, RPL30, SF3B2, CTNNA1, RPL19, PTGES2, CBX3, MYADM, CAMK2D, VIM, HNRNPA1, IQGAP1, OSBP, PCYT1B, IQGAP2, GET3, CAPN2, MORF4L1, STAM, NANS, PABPC1, CAMSAP3, TPP2, H2BC4, USP10, SLC2A14, DDAH1, MAT2A, NLRP2, LIMS1, CHMP4B, ACTL8, ARHGDIA, ACLY, ELOC, BRAF, SNRPD3, MTA2, MAP3K7, NELFCD, SERPINB1, EIF3M, CGNL1, EIF5B, NUP54, CDC73, KRT17, DENND10, CLINT1, RAB6B, RPLP1, FARSB, TES, SARNP, XRCC6, SUB1, RPL8, PGM3, SPTLC1, GSR, CLIC1, CMPK1, EIF3J, UBB, TRIM25, HDAC1, ZW10, FUS, DSC1, HMGA1, RPS20, ARHGAP12, MCM7, TAB2, PLS3, ATP5F1B, TWF1, DAZAP1, KLHDC8A, KRT6B, EIF4G1, SBDS, APOE, STAU1, RAE1, QARS1, RYBP, NAP1L1, ATP2B1, SCYL1, MAPRE1, PPP4R3A, CUL2, LAD1, ARID3A, RBMXL1, RRP1B, RACK1, CNPY2, ATP5F1C, GPS1, UBE2D2, CPNE1, TUBB, EBP, CCDC124, MAP7D1, DPP9, MARCKS, PPP2R1A, SETSIP, DNM2, ABLIM1, PFN1, RPS6KA3, DARS2, USP15, AP2B1, TBL3, HMGB3, SNAPIN, ADD1, SAR1B, H2AC12, KIAA1217, CDH17, UBC, VCP, PSMA1, ASCC1, TUBB4A, RANBP1, CSNK2A2, TPD52L2, ALDH1B1, H1-4, ARF3, RNH1, HACD3, RPS7, H1-5, PABPN1, HSPE1, CNDP2, PGK1, CPNE3, SLC25A3, PPT1, NCBP1, ALDH3A2, XPO7, PSMC1, RAP1A, PCK2, LDHB, ACTN4, BCAT1, PARVB, DDX3X, CALD1, RNPEP, DIS3, PEG10, ERGIC2, AK4, SNX2, LMNB1, TBCB, SNX5, HIBADH, PDGFA, GSTM3, ARPC5, DKC1, CPSF7, OSTC, SRSF3, HMGCS1, DHRS7, TMEM258, PDXDC1, H2AJ, FARSA, SRP68, FAM50A, CTSA, AHCY, KRT20, CSNK1A1, STEEP1, PRSS1, MDH1, FAM32A, H2BC21
Column: 12964_2022_823_MOESM12_ESM.xlsx-Sheet1-Unnamed_1
Caption: Additional file 11: Table S8. Coverage comparison between the Ras signaling network reconstructed in this work and 3 experimental network sources

Paper: PMC8896392 (part 2 of 6)
